Source: Rummagene, which extracts columns of genes from supplementary tables. Genes are given as human symbols even where the study used another organism, and not in the table's order.

Genes (52): ACO2, ACTA1, ALB, ANXA5, APOA1, BDNF, CA2, CALR, CKB, DPYSL2, EIF4A1, ENO2, FN1, GAPDH, GFAP, GLUL, GNB1, GPX4, HARS1, HSPA1A, HSPD1, HSPE1, IGLL1, INS, LYZ, MAPK3, MBP, NTF3, NTF4, OGFR, PDIA3, PEBP1, PLPPR3, PPIA, PRKCSH, PRRT2, SCFD1, SERPINA1, SFN, SNCA, SNCG, SOD1, SPTA1, TF, TG, TNF, TNNI3, TOP1, TTR, UCHL1, USP10, VEGFA
Column: jcm-13-07033.nxml-Table_A2-Antigen_Abbreviation

Genes (15): ACO2, ALB, BDNF, CA2, CALR, HSPD1, MBP, NTF3, NTF4, OGFR, SNCG, SOD1, TF, TTR, VEGFA
Column: jcm-13-07033.nxml-Table_2-Unnamed_0

Paper: PMC11642208
